Paper: PMC11156872
Gene lists read by software from the paper's tables and supplementary files (Rummagene). Names were converted to human gene symbols, whatever the organism studied; row order is not kept.

Column: 41467_2024_49219_MOESM6_ESM.xlsx-3b-construct; 41467_2024_49219_MOESM6_ESM.xlsx-3c-construct
Genes (5): ZNF787 KIF1B RPL6 GATM RNF19A

Column: 41467_2024_49219_MOESM6_ESM.xlsx-4c-transcript
Genes (7): RPL18 KIF1B RNF19A ZNF787 ITIH2 GATM EEF1A1

Column: 41467_2024_49219_MOESM6_ESM.xlsx-S4d-transcript
Genes (14): IPO8 IPO9 IPO11 IPO13 KPNA3 KPNA2 IPO4 KPNA5 KPNA1 IPO5 KPNA6 IPO7 KPNA4 KPNB1
